Paper: PMC12772130
Source: Rummagene, which extracts columns of genes from supplementary tables. Genes are given as human symbols even where the study used another organism, and not in the table's order.

Column: pr5c00718_si_002.xlsx-S2_-_Molar_Ratio-Unnamed_2
Genes (1852): A1BG, A2M, A2ML1, AADAT, AAMDC, ABCB1, ABCC4, ABHD14B, ABI1, ABI3BP, ACAA2, ACAD9, ACADL, ACADS, ACAN, ACAT1, ACBD3, ACE, ACE2, ACLY, ACO1, ACO2, ACP1, ACP2, ACP5, ACR, ACRBP, ACRV1, ACSBG2, ACSL3, ACSM1, ACSS1, ACSS3, ACTB, ACTL10, ACTL7A, ACTL7B, ACTL9, ACTN4, ACTR2, ACTRT2, ACTRT3, ACY1, ACYP1, ACYP2, ADA, ADAM10, ADAM15, ADAM18, ADAM2, ADAM20, ADAM28, ADAM32, ADAM8, ADAM9, ADAMDEC1, ADGRB2, ADGRE5, ADGRF5, ADGRG1, ADGRG2, ADGRL1, ADIPOQ, ADPRS, AEBP1, AFM, AGA, AGR2, AGRN, AGT, AGTRAP, AGXT, AHCY, AHCYL2, AHNAK, AHSG, AK1, AK8, AKAP12, AKAP13, AKAP3, AKR1A1, AKR1B1, AKR1D1, ALAD, ALB, ALCAM, ALDH16A1, ALDH1A1, ALDH1L1, ALDH4A1, ALDH6A1, ALDH7A1, ALDH8A1, ALDH9A1, ALDOA, ALDOB, ALDOC, ALG12, ALG5, ALMS1, ALPL, ALYREF, AMBP, AMDHD1, AMDHD2, AMH, AMN, AMY2A, ANG, ANGPT2, ANGPTL2, ANGPTL3, ANPEP, ANTXR1, ANXA1, ANXA11, ANXA2, ANXA3, ANXA4, ANXA5, ANXA6, ANXA7, AOC1, AP2B1, APEH, APEX1, APLP2, APMAP, APOA1, APOA4, APOC3, APOD, APOE, APOH, APP, APPL1, APPL2, AQP1, AQP2, ARCN1, ARF1, ARF6, ARG1, ARHGDIA, ARHGDIB, ARL1, ARL3, ARL6IP1, ARL6IP5, ARL8B, ARPC1A, ARPC1B, ARPC2, ARPC3, ARPC4, ARPC5, ARRDC1, ARSA, ARSB, ARSG, ART3, ASAH1, ASL, ASPA, ASPDH, ASRGL1, ASS1, ATG3, ATG9A, ATL3, ATOX1, ATP13A4, ATP1A1, ATP1B1, ATP2A2, ATP5F1A, ATP5F1B, ATP5F1C, ATP5F1D, ATP5IF1, ATP5ME, ATP5MG, ATP5MK, ATP5PB, ATP5PD, ATP5PO, ATP6V1A, ATP6V1B1, ATP6V1B2, ATP6V1E2, ATRN, AUP1, AXL, B2M, B4GALT2, B4GAT1, BAG5, BAG6, BAIAP2, BAIAP2L1, BASP1, BATF2, BCAM, BCAP29, BCAP31, BCAS1, BET1L, BHMT2, BIN1, BLVRA, BLVRB, BMPR2, BOLA2B, BPIFA1, BPNT1, BRI3BP, BROX, BSCL2, BSG, BST1, BST2, BTD, C1GALT1C1, C1RL, C1S, C2, C3, C4A, C4BPA, C4BPB, C5, C6, C7, C8A, C8B, C8G, C9, CA1, CA2, CA3, CA4, CABYR, CACNA2D1, CAD, CADM1, CADM4, CALB2, CALR, CALR3, CAMP, CAND1, CAND2, CANT1, CANX, CAP1, CAPG, CAPN1, CAPN5, CAPN7, CAPNS1, CAPS, CAPZA1, CAPZA3, CAPZB, CARTPT, CASP6, CAST, CBR1, CBY2, CCDC188, CCIN, CCN2, CCN3, CCPG1, CCS, CCT2, CCT3, CCT4, CCT5, CCT6A, CCT7, CCT8, CD14, CD177, CD200, CD209, CD248, CD276, CD2AP, CD300A, CD300LG, CD38, CD44, CD46, CD47, CD55, CD58, CD59, CD63, CD81, CD82, CD83, CD84, CD9, CDA, CDC34, CDC37, CDC42, CDH1, CDH11, CDH13, CDH15, CDH16, CDH2, CDH3, CDH4, CDH5, CDHR2, CDHR5, CDSN, CDV3, CEP162, CFAP20, CFAP36, CFAP45, CFAP57, CFB, CFD, CFH, CFL1, CGREF1, CHDH, CHGA, CHGB, CHIA, CHID1, CHL1, CHMP1A, CHMP1B, CHMP2A, CHMP2B, CHMP4B, CHMP5, CHMP6, CILP, CILP2, CIMAP1A, CIMIP2A, CIMIP4, CKB, CKMT1B, CLEC14A, CLEC3B, CLEC7A, CLGN, CLIC1, CLIC4, CLMN, CLN5, CLSTN1, CLTA, CLTC, CLTRN, CLU, CMPK1, CMTM6, CNDP1, CNDP2, CNNM3, CNP, CNPY3, CNTN1, COBL, COBLL1, COCH, COG1, COG2, COG3, COG4, COG5, COG8, COL12A1, COL14A1, COL15A1, COL18A1, COL1A1, COL2A1, COL3A1, COL4A2, COL5A2, COL6A1, COL6A2, COL6A3, COLEC12, COPA, COPB1, COPG2, COPS8, COPZ1, CORO1B, CORO1C, COTL1, COX4I1, COX5A, COX6B1, COX6C, CP, CPB1, CPB2, CPD, CPM, CPNE8, CPPED1, CPQ, CPT1A, CPT1B, CPVL, CRB2, CREB3L2, CREB3L3, CREG1, CRELD2, CRIP2, CRK, CRYAB, CRYGD, CRYGS, CRYM, CRYZ, CS, CSF1, CSF1R, CSNK2A1, CSPG4, CSRP2, CST11, CST3, CST6, CST8, CST9L, CSTA, CSTB, CTH, CTNNA1, CTNNB1, CTRC, CTSA, CTSB, CTSC, CTSD, CTSF, CTSH, CTSL, CTSS, CTSZ, CTTN, CUBN, CUL3, CXCL12, CYB5B, CYB5R3, CYC1, CYCS, CYFIP1, CYLC2, CYP20A1, CYRIB, CYSTM1, DAB2, DAD1, DAG1, DBI, DBNL, DCHS1, DCPH1, DCTN2, DCXR, DDAH1, DDAH2, DDB1, DDI2, DDOST, DDR2, DDT, DDX3X, DEFB128, DEFB130A, DEFB136, DERA, DHH, DIABLO, DIAPH1, DKK3, DLAT, DLD, DLST, DMBT1, DMKN, DMP1, DNAH17, DNAH2, DNAH3, DNAH7, DNAH8, DNAJA1, DNAJA4, DNAJB11, DNAJC10, DNAJC3, DNALI1, DNASE1, DNASE1L1, DNASE2, DNER, DNM2, DNPEP, DPEP1, DPEP3, DPP3, DPP4, DPP7, DPT, DPY19L2, DPYS, DPYSL3, DSC2, DSC3, DSTN, DTD2, DYNC1H1, DYNC1I2, DYNLL1, DYNLRB2, DYNLT1, ECHS1, ECI1, ECM1, EEF1A1, EEF1D, EEF1G, EEF2, EFCAB6, EFEMP1, EFEMP2, EFHC1, EFHD2, EFNA1, EFNB1, EFNB2, EGF, EHD1, EHD4, EIF2S3, EIF3F, EIF4A2, EIF4B, EIF4G1, EIF4H, EIF5A, EIF6, ELAPOR1, ELAVL1, EMID1, EML2, ENDOD1, ENKUR, ENO1, ENO2, ENO4, ENOPH1, ENPEP, ENPP2, ENPP3, ENPP5, ENSA, ENTPD3, EPB41L3, EPCAM, EPDR1, EPHA1, EPHA2, EPHA4, EPHA7, EPHB2, EPHB3, EPHB4, EPHB6, EPHX2, EPS8, EPS8L1, EPS8L2, ERAP1, ERO1B, ERP29, ERP44, ERVV-2, ESAM, ESD, ETFA, ETFB, EVPL, EZR, F10, F11R, F2, F2RL1, F5, F8, FAAH, FABP1, FABP3, FABP6, FAF2, FAH, FAHD2A, FAM114A2, FAM151A, FAM209B, FAM20B, FAM234A, FAM241A, FAM3C, FAM78A, FASN, FAU, FBLN1, FBLN2, FBLN5, FBLN7, FBN1, FBP1, FBP2, FCGBP, FCGR3A, FDPS, FETUB, FGA, FGB, FGG, FH, FKBP1A, FKBP2, FKBP4, FLNA, FLNB, FLNC, FN1, FN3KRP, FOLR1, FRRS1, FSCN3, FSIP2, FTH1, FTL, FUBP1, FUCA1, FUCA2, FUS, FXYD5, FZD4, FZD8, G6PD, GAA, GABARAP, GABARAPL2, GALM, GALNS, GALNT6, GALNTL5, GANAB, GAPDH, GARIN2, GARIN3, GAS1, GAS6, GBA1, GBE1, GC, GCAT, GDE1, GDI1, GDI2, GDPD1, GET3, GFRA1, GFUS, GGACT, GGH, GGT1, GINM1, GIPC2, GK, GLA, GLB1, GLB1L, GLG1, GLIPR2, GLOD4, GLRX, GLT8D1, GLUD1, GLUL, GM2A, GMDS, GMPPB, GNA11, GNA13, GNAO1, GNAQ, GNAS, GNB1, GNPDA1, GNPNAT1, GNS, GOLGA5, GOLIM4, GOLM1, GOLM2, GOLT1B, GORASP2, GOT1, GOT2, GP1BA, GP2, GPA33, GPC1, GPC3, GPC4, GPD1, GPD1L, GPD2, GPI, GPIHBP1, GPLD1, GPM6A, GPRC5A, GPRC5B, GPRC5C, GPT, GPX1, GPX2, GPX3, GPX4, GRB2, GRHPR, GRIPAP1, GRN, GSN, GSR, GSS, GSTA1, GSTA4, GSTM3, GSTO1, GSTO2, GSTP1, GSTT1, GUCA2B, GUSB, H1-0, H1-4, H1-5, H1-7, H2AC6, H2BC21, H3C4, HAAO, HACL2, HADH, HADHA, HADHB, HAGH, HAMP, HBA1, HBB, HDDC2, HDGF, HDHD2, HEBP1, HEG1, HEXA, HEXB, HGD, HGFAC, HINT1, HK1, HMCN1, HMCN2, HMGA1, HMGB1, HMGB4, HMGN1, HMGN2, HMGN4, HMOX2, HNMT, HNRNPA1, HNRNPA2B1, HNRNPA3, HNRNPC, HNRNPD, HNRNPF, HNRNPH3, HNRNPK, HNRNPL, HNRNPM, HNRNPR, HNRNPU, HP, HPD, HPGD, HPN, HPRT1, HPX, HRC, HSD17B10, HSD17B12, HSD17B4, HSDL2, HSP90AA1, HSP90AB1, HSP90B1, HSPA1A, HSPA2, HSPA4, HSPA4L, HSPA5, HSPA8, HSPA9, HSPB1, HSPD1, HSPE1, HSPG2, HSPH1, HTRA1, HUWE1, HYAL2, HYI, HYOU1, ICAM1, ICAM2, ICOSLG, IDH1, IDH2, IDH3A, IDH3B, IDUA, IER3IP1, IGBP1, IGF2, IGF2R, IGFALS, IGFBP2, IGFBP3, IGFBP4, IGFBP7, IGSF1, IGSF5, IGSF8, IL18BP, IL1RN, IL4I1, IL4R, IL6ST, IMMT, IMPA1, IPO4, IPO5, IPO7, IQCN, IQGAP1, IQGAP2, ISLR, ISOC1, IST1, ISYNA1, ITGB1, ITIH2, ITIH3, ITIH4, ITIH5, ITM2B, IZUMO1, IZUMO4, JCHAIN, JPT2, KATNAL2, KCTD12, KEAP1, KHSRP, KIAA0319L, KIAA2013, KIF12, KIF5B, KIRREL1, KLK1, KLK6, KNG1, KPNB1, KRT13, KRT14, KRT18, KRT19, KRT8, KRT85, KYNU, L1CAM, LALBA, LAMB1, LAMB2, LAMC1, LAMP1, LAMP2, LAMP3, LANCL1, LAP3, LAPTM4A, LASP1, LAYN, LBP, LCAT, LCMT1, LCN2, LCN6, LDAH, LDHA, LDHAL6B, LDHB, LETM1, LGALS1, LGALS3, LGALS7B, LGMN, LHPP, LIN7C, LIPA, LIPI, LMAN1, LMAN2, LMF1, LMNA, LMNB1, LNPK, LOX, LPCAT3, LPCAT4, LPL, LPP, LRBA, LRG1, LRP2, LRPAP1, LRRC15, LRRC19, LRRC37A2, LRRC4B, LRRFIP1, LSAMP, LSM1, LSM2, LTA4H, LTBP1, LTBP2, LTBP4, LTF, LUM, LY6D, LYNX1, LYPD3, LYPD4, LYPLA1, LYVE1, LYZ, LZTFL1, MACF1, MADCAM1, MAL2, MAN1A1, MAN2B1, MAN2C1, MANBA, MANF, MAP1LC3B, MAP2K2, MAP4, MAPK3, MAPRE1, MAPRE3, MARCHF10, MARCKS, MASP2, MAT2A, MCAM, MDH1, MDH2, ME1, ME2, MECR, MEIOB, MELTF, MEP1A, MERTK, MESD, MFF, MFGE8, MGA, MGAM, MGAT2, MGAT4A, MGP, MGST3, MIA2, MIA3, MIEN1, MIF, MISP3, MITD1, MLEC, MLF1, MME, MMP7, MMP9, MMRN1, MPC2, MPO, MPST, MPZL2, MRC2, MRPS2, MST1, MSTN, MT-CO2, MT1E, MTHFD1, MTPN, MTTP, MUC1, MUC15, MUC4, MVB12A, MXRA8, MYADM, MYBPC2, MYDGF, MYG1, MYH14, MYH9, MYL12A, MYL6, MYLK, MYO15B, MYO1B, MYO1C, MYO6, MYOC, MYOF, NACA, NAGA, NAGLU, NANS, NAP1L4, NAPA, NAPG, NAPRT, NBR1, NCCRP1, NCOR2, NCSTN, NDRG1, NDRG2, NDUFA12, NDUFA2, NDUFA7, NDUFA8, NDUFA9, NDUFB10, NDUFB7, NDUFC2, NDUFS1, NDUFS3, NDUFS7, NDUFV1, NDUFV2, NECTIN1, NECTIN2, NECTIN3, NECTIN4, NEO1, NGFR, NHERF1, NHERF2, NIBAN2, NID1, NID2, NIPSNAP3A, NIT1, NIT2, NME2, NME7, NONO, NPC2, NPEPPS, NPLOC4, NPM1, NPTN, NQO2, NRAS, NRN1L, NRP1, NRP2, NRXN2, NRXN3, NSF, NSFL1C, NT5DC1, NT5E, NTM, NUCB1, NUCB2, NUCKS1, NUCLEOLIN, NUDC, NUDT5, NUFIP1, NUP155, NUP210L, NUP93, NUTF2, NXT2, OAF, OAT, OCIAD1, ODAD1, ODAD2, ODAD3, ODAD4, ODF1, ODF2, OGDH, OGN, OLA1, OLFM4, OPCML, OPLAH, ORM1, OSCP1, OSTF1, OTUB1, OTUB2, OVCH2, OXCT1, P4HB, PABPC1, PACRG, PACSIN2, PAEP, PAFAH1B2, PAFAH1B3, PAK2, PALS1, PAM, PAPLN, PARK7, PBLD, PCBD1, PCBP1, PCDH1, PCDH10, PCDH7, PCDHGC3, PCK1, PCMT1, PCOLCE, PCSK9, PDCD10, PDCD5, PDCD6, PDCD6IP, PDGFD, PDGFRA, PDGFRB, PDGFRL, PDHA1, PDHB, PDIA3, PDIA4, PDIA6, PDILT, PDLIM1, PDLIM5, PDXDC1, PDXK, PDZD4, PDZK1, PDZK1IP1, PEBP1, PEBP4, PECAM1, PEPD, PFKL, PFN1, PFN2, PFN3, PGA4, PGAM1, PGC, PGD, PGK1, PGLS, PGLYRP2, PGM1, PGM2, PGP, PGRMC1, PHB1, PHB2, PHPT1, PHYKPL, PI15, PI16, PI3, PIGR, PIK3C2G, PIK3IP1, PIPOX, PITHD1, PIWIL1, PKD1, PKM, PKP1, PLA2G15, PLA2G7, PLAU, PLAUR, PLBD2, PLCZ1, PLD3, PLEC, PLG, PLIN3, PLOD1, PLOD3, PLP2, PLPP1, PLS1, PLS3, PLSCR1, PLTP, PLXDC2, PMFBP1, PMM2, PNMA6F, PNP, PODXL, POFUT4, POSTN, PPA1, PPIB, PPIE, PPL, PPME1, PPP1CA, PPP1CC, PPP1R14B, PPP1R2, PPP1R7, PPP2R1A, PPT1, PRADC1, PRAF2, PRAP1, PRCP, PRDX1, PRDX2, PRDX3, PRDX4, PRDX5, PRDX6, PREB, PRG3, PRKAA1, PRKACA, PRKAR1A, PRKAR2A, PRKCD, PRKCSH, PRMT5, PRNP, PROCR, PROM1, PROM2, PROS1, PRRG2, PRSS37, PRSS38, PRSS53, PRSS55, PRSS8, PRXL2A, PSAP, PSCA, PSMA1, PSMA2, PSMA3, PSMA4, PSMA5, PSMA6, PSMA7, PSMB1, PSMB2, PSMB4, PSMB6, PSMC1, PSMD13, PSMD14, PSMD2, PSMD3, PSMD4, PSMD6, PSMD9, PSME1, PSME2, PSME3, PTBP1, PTDSS2, PTGDS, PTGFRN, PTGR2, PTK7, PTMA, PTMS, PTN, PTPA, PTPRD, PTPRF, PTPRG, PTPRJ, PTPRK, PTPRM, PTPRN, PTPRS, PTRH2, PUDP, PVR, PYCR3, PYGM, QDPR, QNG1, QPCT, QSOX1, RAB11B, RAB11FIP1, RAB11FIP5, RAB15, RAB18, RAB1B, RAB2A, RAB33B, RAB5A, RAB5B, RAB5C, RAB6A, RABAC1, RABGAP1, RAC1, RAD23B, RAE1, RALA, RAN, RANBP1, RAP1B, RAP2A, RARRES1, RARS1, RB1CC1, RBM12, RBM3, RBP1, RBP4, RCN2, REEP6, REG3G, RENBP, RETN, RETREG1, RETREG2, RFNG, RGN, RHCG, RHEB, RHOA, RHOG, RIDA, RNASE1, RNASE10, RNASE4, RNASE6, RNASET2, RNF128, RNH1, RO60, ROBO4, ROPN1, ROPN1L, ROR2, RPL12, RPL14, RPL18, RPL19, RPL22, RPL23, RPL23A, RPL24, RPL26, RPL27A, RPL29, RPL3, RPL31, RPL35, RPL38, RPL4, RPL6, RPL7, RPL8, RPLP0, RPLP2, RPN1, RPN2, RPS10, RPS11, RPS13, RPS14, RPS16, RPS19, RPS2, RPS20, RPS21, RPS23, RPS24, RPS25, RPS26, RPS27, RPS28, RPS29, RPS3, RPS4X, RPS8, RPSA, RSPH1, RSPH3, RSPH6A, RSPH9, RTCB, RTN4, RUVBL1, RUVBL2, S100A12, S100A6, SAMD14, SAR1A, SARNP, SAXO1, SCAMP2, SCARF2, SCCPDH, SCFD1, SCIN, SCN3B, SCPEP1, SCRN2, SCUBE1, SCUBE2, SCYL1, SDC1, SDC4, SDCBP, SDF2L1, SDF4, SDHA, SDHB, SDSL, SEC11A, SEC16B, SEC22B, SEC61B, SEC62, SELENBP1, SELENOP, SELP, SEMA4B, SEMA5A, SEPTIN10, SEPTIN12, SEPTIN2, SEPTIN4, SEPTIN7, SERINC5, SERPINA1, SERPINA5, SERPINA6, SERPINA7, SERPINB1, SERPINB6, SERPINC1, SERPIND1, SERPINF1, SERPINF2, SERPING1, SERPINI1, SET, SFN, SFPQ, SFRP4, SFT2D3, SFTPB, SFXN1, SFXN3, SGSH, SH3BGRL, SH3BGRL3, SH3GL1, SH3GLB1, SHCBP1L, SHMT1, SHPK, SHTN1, SIAE, SIGLEC1, SIL1, SIRPA, SLC12A1, SLC12A3, SLC13A2, SLC16A1, SLC16A6, SLC16A7, SLC1A1, SLC23A1, SLC25A13, SLC25A3, SLC25A31, SLC25A32, SLC25A4, SLC25A40, SLC2A3, SLC2A5, SLC31A1, SLC34A1, SLC34A3, SLC36A2, SLC39A4, SLC3A2, SLC41A3, SLC44A2, SLC44A4, SLC5A1, SLC5A10, SLC5A11, SLC5A12, SLC5A2, SLC5A8, SLC6A14, SLC6A19, SLC8A2, SLC9A3, SLK, SMPD1, SMPD2, SNAP23, SNCA, SNCG, SNF8, SNRPD3, SNX12, SNX2, SOD1, SOD2, SOD3, SORD, SORL1, SORT1, SPA17, SPACA1, SPACA3, SPACA4, SPAG4, SPAG6, SPAM1, SPARCL1, SPATA18, SPATA19, SPATA20, SPATA31C2, SPATA31D1, SPATA31F1, SPATA32, SPATC1, SPCS1, SPCS2, SPESP1, SPINK5, SPINT1, SPINT2, SPMAP2, SPMAP2L, SPMIP10, SPMIP8, SPON2, SPP1, SPP2, SPPL2B, SPPL2C, SPR, SPTAN1, SPTBN1, SQOR, SQSTM1, SRC, SRI, SRL, SRR, SRSF10, SRSF2, SRSF3, SRSF6, SRSF7, SSR3, ST13, ST14, ST3GAL1, ST6GAL1, STAMBP, STARD10, STAT1, STC1, STIP1, STK24, STMN1, STOM, STX2, STXBP2, SUB1, SUCLA2, SUGT1, SUMF2, SUMO3, SUN3, SUN5, SUSD2, SYCE1L, SYCN, SYNE3, SYNGR4, SYPL1, TACSTD2, TAGLN2, TALDO1, TAOK3, TARS1, TAX1BP1, TAX1BP3, TBC1D15, TBC1D17, TBC1D2, TBC1D21, TBCA, TBCB, TBL2, TCN1, TCN2, TCP1, TEKT1, TEKT2, TEKT3, TEKT4, TEKT5, TEKTL1, TEX101, TF, TFAM, TFF2, TGM1, TGOLN2, THAP4, THBD, THBS1, THBS2, THBS4, THY1, TIE1, TIMD4, TIMP2, TINAGL1, TJP2, TKFC, TKT, TLN1, TM9SF1, TM9SF3, TM9SF4, TMBIM1, TMCO1, TMED10, TMED4, TMED7, TMEM106B, TMEM115, TMEM120A, TMEM123, TMEM132A, TMEM205, TMEM25, TMF1, TMOD3, TMPO, TMPRSS2, TMSB10, TMSB4X, TMX4, TNC, TNFRSF1A, TNFRSF21, TNIP1, TNMD, TNXB, TOLLIP, TOM1, TOM1L2, TPBG, TPD52, TPD52L2, TPI1, TPM3, TPP1, TPP2, TPPP2, TPT1, TRAP1, TREML1, TRIM28, TRO, TSG101, TSGA10, TSN, TSNAX, TSPAN6, TSPAN9, TSPY2, TTLL12, TTN, TTYH1, TTYH3, TUBA1B, TUBB4B, TUFM, TUSC3, TVP23A, TWF1, TWSG1, TXN, TXNDC12, TXNDC17, TXNDC2, TXNDC5, TXNL1, TXNRD1, UBA1, UBC, UBE2D3, UBE2J1, UBE2K, UBE2L3, UBE2N, UBE2V1, UBE2V2, UBQLN1, UCHL3, UEVLD, UFD1, UFM1, UGGT2, UGP2, UMOD, UPB1, UPK1A, UPK1B, UPK2, UPK3A, UPK3B, UQCR10, UQCRB, UQCRC1, UQCRC2, UQCRFS1, USH1C, USO1, USP14, USP5, USP7, VAMP2, VAMP8, VAPA, VARS1, VASN, VASP, VAT1, VCAN, VCL, VCP, VDAC1, VDAC2, VDAC3, VEGFA, VGF, VIL1, VKORC1L1, VNN1, VPS28, VPS35, VPS37C, VPS37D, VPS4B, VRK3, VSIG1, VSIG2, VSIG4, VTA1, VTI1B, VTN, VWF, WARS1, WBP2NL, WDR1, WDR54, WFDC2, WFDC3, XPNPEP1, XPNPEP2, XYLB, YAP1, YBX1, YBX2, YBX3, YIPF3, ZAN, ZCCHC13, ZDHHC13, ZFC3H1, ZNF185, ZNRF4, ZPBP

Column: pr5c00718_si_002.xlsx-S3_-_CSL_Molar_Ratio-Unnamed_2
Genes (1495): A1BG, A2M, AAMDC, ABAT, ABCC4, ABHD14A-ACY1, ABHD14B, ABRACL, ACAA2, ACAN, ACAT1, ACAT2, ACE, ACE2, ACO1, ACO2, ACP2, ACP5, ACP6, ACSF2, ACVR1B, ACVRL1, ADA, ADA2, ADAM12, ADAM15, ADAM8, ADAM9, ADAMTS1, ADAMTS2, ADAMTS3, ADAMTSL4, ADGRE5, ADGRF5, ADGRG1, ADGRL1, ADH5, ADH6, ADI1, ADIPOQ, ADIRF, ADK, ADM, ADO, AEBP1, AFDN, AFM, AFMID, AGA, AGRN, AGT, AGXT, AHCY, AHNAK, AHSG, AIFM1, AK1, AK2, AKAP12, AKR1A1, AKR1B1, AKR1E2, AKR7L, ALB, ALCAM, ALDH16A1, ALDH1A1, ALDH3A2, ALDH4A1, ALDH6A1, ALDH7A1, ALDH8A1, ALDH9A1, ALDOA, ALDOB, ALDOC, ALPL, ALYREF, AMBP, AMN, ANG, ANGPT2, ANGPT4, ANGPTL3, ANGPTL5, ANKRD2, ANKRD34B, ANKS4B, ANPEP, ANTXR1, ANXA10, ANXA11, ANXA2, ANXA3, ANXA4, ANXA5, ANXA6, ANXA7, ANXA8, AP2A2, APCS, APLP2, APOA1, APOA4, APOBEC2, APOC1, APOC2, APOC3, APOD, APOE, APOF, APOH, APOM, APP, APRT, AQP1, AQP2, ARF3, ARF4, ARF6, ARHGAP24, ARHGDIA, ARHGDIB, ARMH4, ARPC4, ARPC5, ARSA, ASAH1, ASGR1, ASGR2, ASL, ASPDH, ASS1, ATP1B1, ATP2A1, ATP5F1A, ATP5F1B, ATP5F1D, ATP5IF1, ATP5ME, ATP5PB, ATP5PD, ATP5PO, ATP6AP1, ATP6AP2, ATP6V0A1, ATP6V0C, ATP6V0D1, ATP6V1A, ATP6V1B1, ATP6V1B2, ATP6V1C1, ATP6V1D, ATP6V1F, ATP6V1G1, ATP6V1H, ATRN, AXL, AZGP1, B2M, B3GAT3, B4GALT1, B4GAT1, BACE2, BAG3, BAK1, BAMBI, BANF1, BASP1, BAX, BCAM, BCAN, BCAP31, BCAT2, BCHE, BDH2, BHMT, BIN1, BLVRA, BLVRB, BMP1, BMPR2, BOC, BOLA2B, BPGM, BPNT1, BROX, BSG, BTD, C1GALT1C1, C1QTNF5, C1R, C1RL, C1S, C2, C3, C4B, C4BPA, C5, C6, C7, C8A, C8G, C9, CA1, CA2, CA3, CA4, CACNA2D1, CADM1, CADM3, CADM4, CALB1, CALD1, CALM1, CALM3, CALR, CALU, CAMP, CANX, CAP1, CAPG, CAPNS1, CAPZA2, CARHSP1, CAST, CAT, CAVIN1, CBLIF, CBX3, CCDC112, CCDC80, CCL14, CCL16, CCL3L3, CCN1, CCN2, CCN3, CCN4, CCS, CCT3, CCT8, CD109, CD14, CD160, CD163, CD177, CD200, CD209, CD248, CD276, CD300LB, CD300LG, CD320, CD34, CD40, CD44, CD46, CD47, CD48, CD55, CD58, CD59, CD5L, CD63, CD81, CD82, CD84, CD8A, CD93, CD99, CDC42, CDH1, CDH11, CDH13, CDH15, CDH16, CDH2, CDH3, CDH5, CDH6, CDHR5, CDS2, CDSN, CEACAM1, CFB, CFD, CFH, CFHR2, CFI, CFL1, CFL2, CGREF1, CHCHD2, CHDH, CHGA, CHGB, CHL1, CHMP1A, CHMP1B, CHMP2A, CHMP2B, CHMP4B, CHMP5, CHODL, CHORDC1, CILP, CILP2, CKB, CLDN10, CLEC10A, CLEC14A, CLEC3B, CLIC1, CLIC4, CLIC6, CLNS1A, CLPS, CLSTN1, CLSTN3, CLTA, CLTC, CLTRN, CLU, CMBL, CMPK1, CNDP1, CNDP2, CNNM3, CNTFR, CNTN1, COCH, COL12A1, COL14A1, COL15A1, COL18A1, COL1A1, COL1A2, COL28A1, COL2A1, COL3A1, COL4A3, COL5A2, COL5A3, COL6A1, COL6A2, COL6A3, COLEC12, COMP, COPG1, CORO1B, COTL1, COX17, COX4I1, COX5A, COX6B1, COX7A2, CP, CPA1, CPA2, CPAP, CPB2, CPD, CPN2, CPPED1, CPQ, CPXM2, CPZ, CRABP1, CRB2, CREB3L3, CREG1, CRIM1, CRIP1, CRISP2, CRK, CRYAB, CRYL1, CRYM, CRYZ, CS, CSAD, CSF1, CSF1R, CSPG4, CSRP1, CSRP2, CST3, CST6, CSTA, CSTB, CTH, CTHRC1, CTRB1, CTRC, CTSA, CTSB, CTSC, CTSD, CTSF, CTSO, CTSV, CTSZ, CUBN, CUTA, CXADR, CXCL12, CXXC1, CYB5A, CYBA, CYCS, CYRIB, CZIB, DAB2, DAG1, DBI, DBN1, DCHS1, DCN, DCTN1, DCXR, DDAH1, DDAH2, DDR1, DDT, DEFB1, DES, DGCR2, DHDH, DLAT, DLD, DLK1, DLK2, DLST, DMBT1, DMKN, DMP1, DNAJC11, DNASE1, DNASE2, DNER, DNPEP, DNPH1, DPEP1, DPP4, DPP7, DPT, DPYD, DSC1, DSC2, DSC3, DSG1, DSP, DYNLL2, DYNLRB1, ECH1, ECHS1, ECM1, EDA, EDA2R, EEF1A1, EEF1D, EEF1G, EEF2, EFEMP1, EFEMP2, EFHD2, EFNA1, EFNB1, EFNB2, EGFR, EHD1, EHD4, EIF2AK4, EIF4H, EIF5A, EIF6, ELANE, ELOC, EMILIN1, ENDOD1, ENG, ENOPH1, ENPEP, ENPP1, ENPP2, ENPP3, ENPP6, ENSA, EPB41L2, EPCAM, EPDR1, EPGN, EPHA1, EPHA2, EPHA4, EPHA7, EPHB2, EPHB4, EPHB6, EPS8, EPS8L1, EPS8L2, ERH, ERLEC1, ERP44, ERVV-2, ESAM, ESD, ESM1, ESPN, ETFA, ETFB, F10, F11, F11R, F12, F13A1, F2, F5, F7, F8, F9, FABP1, FABP2, FABP3, FABP4, FABP5, FABP7, FAH, FAHD2A, FAM151A, FAM171A1, FAM174A, FAM20C, FAM3C, FBLN1, FBLN2, FBLN5, FBLN7, FBP1, FBP2, FCRL1, FETUB, FGA, FGB, FGFR1, FGG, FGL2, FH, FHOD1, FKBP1A, FKBP4, FLNA, FLNB, FLNC, FLVCR2, FN1, FNDC1, FRRS1, FRZB, FSCN1, FSTL1, FSTL4, FTH1, FTL, FUCA1, FURIN, FXYD2, FZD4, FZD6, FZD8, FZD9, GAA, GAL3ST1, GALK1, GALM, GALNS, GAMT, GAPDH, GAS1, GAS6, GATD3, GATM, GC, GCDH, GCHFR, GCLM, GCSH, GDA, GDF15, GDI1, GDI2, GET3, GGACT, GGCT, GGH, GGT1, GIMAP8, GINM1, GIPC1, GJB1, GLA, GLB1, GLDC, GLG1, GLO1, GLOD4, GLRX, GLYAT, GM2A, GMFB, GMFG, GNA13, GNAS, GNG12, GNPTG, GNS, GOLIM4, GOLM1, GORASP2, GOT1, GOT2, GP1BA, GP6, GPC1, GPC3, GPC4, GPD1, GPI, GPIHBP1, GPLD1, GPNMB, GPR37, GPRC5B, GPRC5C, GPX1, GPX3, GPX4, GRB2, GRHPR, GRN, GSK3A, GSN, GSS, GSTA4, GSTO1, GSTP1, GSTT1, GSTZ1, GTF2B, GTF2I, GUCA2A, GUCA2B, GUSB, H2AC19, H2BC21, H2BC4, H3C4, HAAO, HABP2, HADH, HADHA, HAGH, HAMP, HAPLN1, HAVCR1, HBA2, HBB, HBEGF, HCFC1, HDAC6, HDDC3, HEBP1, HEBP2, HEG1, HEXA, HEXB, HGD, HGFAC, HIBADH, HINT1, HINT3, HJV, HMCN1, HMCN2, HMGB1, HMGN2, HMGN3, HMOX1, HNRNPC, HNRNPD, HNRNPH1, HNRNPK, HNRNPM, HNRNPU, HOGA1, HP, HPD, HPN, HPRT1, HPX, HRAS, HSDL2, HSP90B1, HSPA13, HSPA5, HSPA9, HSPB1, HSPB7, HSPD1, HSPE1, HSPG2, HTRA1, HTRA3, HYAL1, HYKK, HYOU1, ICAM1, ICAM2, ICOSLG, IDH1, IDH2, IDI1, IDO2, IDUA, IFI30, IFITM1, IGF2, IGF2R, IGFALS, IGFBP1, IGFBP2, IGFBP3, IGFBP4, IGFBP5, IGFBP6, IGFBP7, IGLL5, IGLON5, IGSF21, IGSF8, IL18BP, IL1R1, IL1RAP, IL1RN, IL2RG, IL36RN, IL4R, IL6R, IL6ST, IMMT, INAFM2, INHA, IQGAP1, ISG15, ISLR, ISOC1, IST1, ITGAV, ITGB1, ITGB2, ITGB3, ITGBL1, ITIH1, ITIH2, ITIH4, ITM2B, ITM2C, JAM3, JCHAIN, JSRP1, KCTD12, KHSRP, KIF12, KIF20B, KIRREL1, KIT, KLK1, KREMEN1, KRT18, KYAT1, L1CAM, L3HYPDH, LAG3, LAIR1, LAMA5, LAMB1, LAMB2, LAMC1, LAMC2, LAMP1, LAMP2, LAMP3, LAP3, LASP1, LAYN, LBP, LBR, LCAT, LCNL1, LDHA, LDHB, LDLR, LEAP2, LFNG, LGALS1, LGALS3, LGALS3BP, LGALS9, LGALSL, LGMN, LHPP, LIPA, LMAN1, LMAN2, LMNA, LOX, LOXL1, LOXL4, LPL, LPP, LPXN, LRG1, LRP1, LRP2, LRRC15, LRRC19, LRRN4, LSAMP, LSMEM2, LTA4H, LTBP1, LTBP2, LTBP3, LTF, LUM, LXN, LY6D, LY6E, LY6H, LY6S, LY86, LYNX1, LYPD1, LYPD2, LYPD6B, LYVE1, LYZ, MADCAM1, MAN1A1, MAN1C1, MAN2B1, MANBA, MANSC1, MARCKS, MASP1, MASP2, MATN3, MATN4, MBLAC1, MCAM, MCCC1, MDH1, MDH2, MDP1, MEGF6, MEGF9, MEP1A, MFAP2, MFAP3L, MFAP5, MFGE8, MGAM, MIA3, MIEN1, MIF, MINDY3, MME, MMP9, MMRN1, MPI, MPO, MPST, MPZL1, MPZL2, MRC2, MRGPRF, MRI1, MSN, MSRA, MST1, MT-CO2, MT2A, MTAP, MTPN, MUC1, MUC16, MUC4, MUSTN1, MVB12A, MXRA8, MYBBP1A, MYBPC2, MYBPH, MYH1, MYL11, MYL12A, MYL3, MYL6, MYLK, MYO1C, MYO7B, MYOC, MYOM1, MYOM2, MYOT, MYOZ1, NAAA, NAGA, NAGLU, NAPRT, NAXE, NBL1, NCAM1, NCAN, NCCRP1, NDRG1, NEB, NECTIN1, NECTIN2, NECTIN3, NECTIN4, NEDD8, NEGR1, NEO1, NEU1, NGFR, NHERF1, NHERF2, NHLRC3, NIBAN2, NID1, NID2, NIT2, NME2, NNT, NOTCH1, NOTCH2, NOTCH3, NPC1, NPC2, NPDC1, NPEPL1, NPHS2, NPTN, NQO1, NR2C2AP, NRAS, NRXN3, NSFL1C, NTM, NTNG2, NTRK3, NUCB1, NUDT1, NUTF2, OAF, OAT, OGN, OIT3, OLFML3, OPCML, ORM1, OSCAR, OTUB1, OVGP1, OXR1, OXT, P2RX4, P4HB, PACSIN2, PACSIN3, PAEP, PAFAH1B1, PALM2AKAP2, PALS1, PAM, PAOX, PAPLN, PARK7, PBLD, PC, PCBD1, PCBP1, PCBP2, PCDH1, PCDHB15, PCDHGB1, PCDHGC3, PCK1, PCK2, PCNP, PCOLCE, PCOLCE2, PCSK1N, PCTP, PDCD10, PDCD6, PDCD6IP, PDE8A, PDGFA, PDGFB, PDGFD, PDGFRB, PDGFRL, PDHB, PDIA3, PDIA4, PDIA6, PDLIM2, PDLIM5, PDLIM7, PDXP, PDZK1, PDZK1IP1, PEF1, PENK, PFN1, PGA3, PGA4, PGAM1, PGAM2, PGK1, PGLS, PGLYRP2, PGM1, PGM3, PGRMC1, PHGDH, PHOX2B, PHPT1, PHYHD1, PI16, PI3, PI4K2A, PIGR, PIK3IP1, PILRA, PIP, PIR, PITHD1, PITPNA, PKLR, PLA2G15, PLA2G7, PLAT, PLAU, PLAUR, PLBD2, PLD3, PLEC, PLG, PLIN1, PLOD2, PLS1, PLSCR1, PLTP, PLXDC1, PLXDC2, PLXNB2, PMM2, PNP, PODN, PODXL, POLR2H, POMC, POSTN, PPA1, PPIA, PPIB, PPIH, PPP2CA, PPP2R1A, PPT1, PPT2, PPY, PRADC1, PRAP1, PRDX1, PRDX2, PRDX3, PRDX5, PRDX6, PRG4, PRKACA, PRKAR2A, PRKCSH, PRNP, PROCR, PRODH2, PROM2, PROS1, PRRT3, PRRT4, PRSS2, PRSS22, PRSS36, PSAP, PSMA2, PSMA3, PSMA5, PSMA6, PSMB1, PSMB3, PSMC4, PSMD2, PSMD9, PSMG3, PSMG4, PSORS1C2, PSPH, PTER, PTGDS, PTGES3, PTGFRN, PTHLH, PTK7, PTMS, PTPA, PTPN12, PTPRG, PTPRJ, PTPRS, PUDP, PURA, PURB, PVALB, PVR, PVRIG, PYCARD, QDPR, QPCT, QPRT, QSOX1, RAB14, RAB2A, RAB33B, RAB35, RAB4A, RAB6B, RAB7A, RABIF, RAD23A, RAD23B, RALA, RAN, RANBP1, RARRES1, RARRES2, RBBP9, RBP1, RBP2, RBP4, RCN3, REG3G, RELT, RENBP, RETN, RGN, RHCG, RIDA, RNASE1, RNASE4, RNASE6, RNASET2, RNF128, RNH1, RNPEP, ROBO4, RPL15, RPL18A, RPL29, RPL7, RPLP0, RPS10, RPS11, RPS14, RPS2, RTN4RL2, S100A10, S100A11, S100A4, S100A9, S100B, S100P, SAA1, SAMM50, SART3, SBSN, SCARF2, SCG5, SCGB1A1, SCGB1C1, SCNN1A, SCNN1G, SCPEP1, SCRN2, SCUBE1, SCUBE2, SDC1, SDC2, SDC4, SDCBP, SDF4, SDHA, SDHB, SECTM1, SEL1L, SELENBP1, SELENOP, SEMA5A, SEMA6D, SEPTIN2, SEPTIN8, SERBP1, SERINC2, SERPINA1, SERPINA3, SERPINA4, SERPINA6, SERPINB6, SERPINC1, SERPIND1, SERPINF1, SERPINF2, SERPING1, SERPINI1, SFN, SFRP1, SFRP4, SFTPB, SFXN1, SGCA, SGSH, SH3BGRL, SH3BGRL2, SH3BGRL3, SH3BP1, SHANK1, SHISA5, SHMT1, SHMT2, SI, SIGIRR, SIGLEC1, SIGLEC8, SIPA1, SIRPA, SLAMF8, SLC12A1, SLC12A2, SLC12A3, SLC13A2, SLC15A2, SLC16A1, SLC17A3, SLC1A1, SLC1A5, SLC22A10, SLC22A11, SLC22A12, SLC22A13, SLC25A13, SLC25A3, SLC28A1, SLC34A1, SLC34A3, SLC38A10, SLC3A2, SLC44A4, SLC4A4, SLC5A1, SLC5A10, SLC5A11, SLC5A12, SLC5A2, SLC5A8, SLC5A9, SLC6A18, SLC6A19, SLC6A20, SLITRK4, SLPI, SLURP1, SLURP2, SMIM24, SMOC1, SMPD3, SMPDL3A, SMPDL3B, SMTNL1, SNF8, SNX18, SOD1, SOD2, SOD3, SORD, SORL1, SORT1, SOST, SPARC, SPINK1, SPINK2, SPINK5, SPINK7, SPINT1, SPINT2, SPN, SPOCK2, SPP1, SPP2, SPPL2A, SPR, SPRR1B, SPTAN1, SPTBN1, SRI, SRSF3, SSC5D, ST13, ST3GAL6, ST6GALNAC5, STAB1, STC1, STIP1, STX3, STX7, STXBP2, SUCLG1, SUCLG2, SULT1A1, SULT1C4, SUMF1, SUMF2, SUMO2, SUSD2, SUSD3, SUSD5, SYDE2, SYNM, SYTL4, TACSTD2, TAF10, TAGLN2, TALDO1, TARM1, TBC1D10B, TBC1D32, TBCA, TCN2, TCP1, TF, TFF1, TFF2, TFF3, TFPI, TFPI2, TGFBR1, TGFBR3, TGOLN2, THBD, THBS1, THBS2, THBS4, THY1, TIE1, TIMD4, TIMP1, TIMP2, TINAG, TINAGL1, TKT, TLN1, TMED7, TMEFF2, TMEM106B, TMEM119, TMEM132A, TMEM256, TMSB10, TMSB4X, TMX2, TMX3, TNFRSF11A, TNFRSF12A, TNFRSF13C, TNFRSF1A, TNFRSF1B, TNN, TNNC1, TNNT3, TNS1, TNXB, TOLLIP, TOR1AIP2, TPD52, TPI1, TPP1, TPT1, TREML1, TRIL, TSG101, TSLIG1, TSPAN1, TSPAN8, TSPAN9, TSTD1, TTN, TTR, TTYH2, TUBA1B, TWF2, TWSG1, TXN, TXNDC17, TXNDC5, TXNL1, TZMP1, UBA1, UBE2N, UBE2V2, UBL7, UCHL1, UCHL3, UEVLD, UFC1, UFD1, UMOD, UPK2, UPK3A, UQCRC1, UQCRC2, UQCRH, URM1, VAMP2, VAMP3, VAMP8, VASN, VASP, VAT1, VCAM1, VCAN, VCP, VDAC1, VDAC2, VDAC3, VEGFA, VEGFC, VIL1, VIM, VMO1, VNN1, VPS28, VPS29, VPS37D, VSIG4, VTA1, VTN, VWC2, VWF, WASHC2A, WASL, WBP2, WDR1, WFDC11, WFDC2, WIPF1, WNK1, XDH, XPNPEP1, XPNPEP2, XYLB, XYLT1, YBX1, YBX3, YWHAE, YWHAQ, YWHAZ, ZFP91, ZFPL1, ZG16B, ZMPSTE24, ZNF185, ZYX

Column: pr5c00718_si_002.xlsx-S4_-_AKI_Markers-Unnamed_1
Genes (26): AGT, ALB, ALPL, AMBP, ANPEP, AQP2, B2M, CLU, CST3, EGF, FABP1, FABP3, GGT1, GSTP1, HEXB, HP, HPX, IGFBP7, LCN2, OLFM4, RBP4, SPP1, TF, TIMP2, UMOD, VNN1

Column: pr5c00718_si_002.xlsx-S5_-_Kidney_Stones-Unnamed_1
Genes (14): ALB, AMBP, F2, FN1, H1-5, LTF, LYZ, MPO, PCYT1B, REG1A, SPP1, TF, TFF1, UMOD
